Paper: PMC8363466
Source: Rummagene, which extracts columns of genes from supplementary tables. Genes are given as human symbols even where the study used another organism, and not in the table's order.

Column: mmc3.xlsx-all_markers_interesting_cells_C-SUPPLEMENTAL_TABLE_S2_Differentially_expressed_genes
Caption: See also Tables S1 and **S2**  Table S2. Differentially expressed genes, related to Figure 4List of 386 marker genes identified comparing clusters 2, 15, and 18 against all other clusters. Columns include gene symbol, raw p value, average log fold change, percent presence within clusters of interest, percent presence outside clusters of interest, adjusted p value and presence of genes associated with TEMRA cell type identified in Patil et al.49 and Szabo et al.46
Genes (366): CDKN1A, CCL5, ACTN4, BACC1, CCL4L2, RABGGTB, KDM6B, GTF2I, SQOR, MCL1, ZFP36L1, GZMH, PTPN22, S100A10, ANKRD28, ST8SIA4, FOSL2, AKAP13, COMMD3, TUBA4A, UBB, SERTAD1, SLA, CGAS, MTCL3, LITAF, ADGRG1, MAPKAPK2, PRKCH, RASGEF1B, PDGFA, GNLY, LCP2, NR4A1, YWHAQ, PRSS23, PRDM1, TGIF1, GSTO1, CD70, STAT5A, DDX3Y, SUPT4H1, NOP14, MAP2K3, MCOLN2, RNF19A, SEPTIN7, CD82, SEC61B, NKG7, CST7, CLCF1, MFSD2A, ADGRG5, ID2, CD52, NFKB1, RASAL3, ARFGAP3, PHLDA2, EIF1AY, TPST2, DUSP5, CAPZB, RBPJ, ARHGAP25, RGS3, MAF, CCL3, ZBTB32, LAG3, FOS, SNX9, CRIP1, RSRC2, ITGB7, GLUD1, EGR1, PSTPIP1, TNFRSF18, BTG2, ZNFX1, CSRNP1, SLC39A8, UCP2, MAP3K8, RAP1A, SLC75A1, HECTD2, DUSP4, TNFSF9, DRC9, KCNN4, CD151, FLNA, CD96, CTNNA1, RAP1B, LYST, LDHA, PLP2, WDR1, RHOG, ZEB2, CLEC2D, VCL, RILPL2, NICOL1, DUSP10, FGFBP2, H3-3B, CHMP4B, NR4A3, TNFSF14, GSTP1, FAM3C, COPE, CHSY1, GALM, MYO1G, CALM1, TLN1, ASXL1, BMERB1, ARHGEF3, SRD5A3, SLC35E4, UBE2F, BRD2, AIP, C12orf75, RIN3, RPS6KA1, SYTL3, ADGRE5, IKZF3, NDUFV2, CD58, CREM, SH3BP2, HOPX, MYOF, KIF21A, COX17, CCL3L1, XCL1, TNFRSF1B, ZNF267, PHLDA1, EIF4A2, TESPA1, SELENOH, IL2RG, RGS16, ILK, NAB2, FASLG, APOBEC3G, EID1, CCDC167, SRGN, BCL2L1, IGF2R, FHOD1, BTG3, ATF3, MVP, JARID2, NFKBID, COX8A, NFATC2, ACTG1, NIPA1, DNAJA1, MT-ATP6, DOK2, PMF1, MAFF, TNFRSF4, UBC, BIRC3, OXCT1, SDCBP, TNFSF10, IL2RB, PLCXD2, CTSC, ACTN1, ROMO1, CD83, PDHA1, GPR137B, ARHGEF2, AGK, PTPRE, NT5E, IL21R, TSC22D3, RDH10, HCST, GADD45B, RAC2, IGFLR1, AGO2, ABI3, RGCC, CD226, NR3C1, WNK1, LBH, SMS, MDFIC, RNF115, CTSB, SIAH2, PMAIP1, ANXA6, PDCD1, BCL2L11, ARMCX3, CRADD, ANXA2, REL, KLRK1, XIRP1, LRRFIP1, EVI2A, JUND, CFLAR, ADAM8, STARD4, COA6, APOBEC3C, PSTPIP2, POLR2K, RORA, NAMPT, TNF, NEK6, MIEN1, DDB2, SCAND1, SERPINB9, PKM, IQGAP2, RFTN1, ADAP1, CDK6, INPP1, RGS1, XCL2, SATB1, PAM, NFKB2, EXOC2, TWF2, OSBPL3, EED, ARID4B, TMEM273, TNFAIP8, IFNG, CXCR3, PPP1R2, MT-ND2, GNG2, RHOC, ADSS2, SH2D2A, ETV6, PGAM1, TNFRSF9, TUT7, IL4I1, OASL, GZMB, HOXB2, CDC42EP3, PRF1, H4C3, IL2RA, EGR2, TNFAIP3, ZNF410, FLOT1, TMBIM1, NDUFB2, TGFB1, RUNX3, KLF10, NR4A2, DBI, HNRNPLL, PTPN7, HDIP1, RAB27A, CSF2, SH3BGRL3, SDC4, SLAMF7, TNFRSF12A, PTTG1, CD99, TANK, ACOX3, PLEK, PBX4, IER2, ATP1B3, DYNLL1, BBLN, CHST11, SGK1, ZBED2, PCID2, KLF6, LSP1, BHLHE40, SLC2A3, SAMSN1, RARG, CRTAM, CCL4, VASP, NFATC1, TNIP2, LMNA, EMP1, HIVEP3, IL4R, LTA, RHOB, JUNB, S100A11, HLA-DPA1, GPR171, SLAMF1, ARID5B, KLRD1, SDF4, ANXA5, POLR2L, FYN, PTGER2, GNAS, PTMS, TIMMDC1, GNPTAB, PPP1R18, ERCC1, TPRG1, UPP1, CCDC107, PRKCB, IFI27L2, ARPC5L, LMO4, MICAL2, PCBD1, LAIR2, PNRC1, PARK7, RALY, DEK, AHI1
